Paper: PMC4259440
Source: Rummagene, which extracts columns of genes from supplementary tables. Genes are given as human symbols even where the study used another organism, and not in the table's order.

Column: oncotarget-05-9823.pdf-5-Target
Genes (5): TM4SF4, IGFBP3, IGF1, IGF2, HGF
